Gene lists read by software from the paper's tables and supplementary files (Rummagene). Names were converted to human gene symbols, whatever the organism studied; row order is not kept.

Genes (5): FUT1, SLC7A4, THPO, LIPG, MLC1
Column: main.nxml--Mark
Caption: to form a new intuitionistic fuzzy evaluation matrix. The transformed matrix is shown in **Table 4**  Intuitionistic fuzzy evaluation matrixC1C2C3C10C11C12C13

Paper: PMC8556697
